Paper: PMC6529957
Source: Rummagene, which extracts columns of genes from supplementary tables. Genes are given as human symbols even where the study used another organism, and not in the table's order.

Column: fneur-10-00517.nxml--Gene
Caption: 10−4 in NDST1 gene and rs1887812 (P = 4.05 × 10−4) in BRDT gene (**Table 1**)  The identified m6A-SNPs for ischemic strokeIRF6ALDH5A1C9orf84RBM18NCR3LG1KCNJ11CUX2GOT2PRPF8PIK3CDPCDHAMYRFIL16NDST1BRDT
Genes (14): ALDH5A1, BRDT, CUX2, GOT2, IL16, IRF6, KCNJ11, MYRF, NCR3LG1, NDST1, PIK3CD, PRPF8, RBM18, SHOC1

Column: Data_Sheet_1.xlsx-Table_S1-Unnamed_3; Data_Sheet_1.xlsx-Table_S1-Unnamed_9
Caption: cis-eQTL signals with the 6 local genes in different cells or tissues (Table 1; **Table S1**)  Click here for additional data file
Genes (6): IL16, IRF6, KCNJ11, NCR3LG1, NDST1, RBM18

Column: Data_Sheet_1.xlsx-Table_S2-Unnamed_3
Caption: cis-eQTL signals with the 6 local genes in different cells or tissues (Table 1; **Table S1**)  Click here for additional data file
Genes (5): CENPQ, PMF1, STN1, SWAP70, ZNF318
